Paper: PMC11476189
Source: Rummagene, which extracts columns of genes from supplementary tables. Genes are given as human symbols even where the study used another organism, and not in the table's order.

Column: 12935_2024_3482_MOESM5_ESM.xlsx-Sheet1-Supplementary_Table_1_Primers_for_PCR
Genes (29): LEF1, BAIAP2, TJP1, MET, MAPK3, CTNNB1, EGFR, SMAD3, RAC1, SMAD4, IQGAP1, GAPDH, CDH1, PTPRM, LMO7, WASL, DNMT3B, SRC, TCF7, IGF1R, WASF1, CD47, SSX2IP, PUS7, PTPN1, AFDN, PTPRF, INSR, CTNNA1

Column: 12935_2024_3482_MOESM7_ESM.xlsx-targetgenes-Unnamed_1
Genes (538): FHIP1A, MTMR14, TNRC18, RDH10, DTNA, ERICH3, ARHGDIB, NME9, TBX6, ABCC5, LRRC8A, HNRNPU, RIPK4, OLR1, OR2H1, NR6A1, PRDX6, CLSTN2, CRX, MTCL1, BMP7, FAM120C, ZNF17, PAX7, FZD4, CCDC152, LRRTM2, DLST, SLC35A3, KCNB1, KIAA1958, PHTF2, MMP28, SON, TCF12, DDTL, TSN, C1orf50, LCT, LETM2, DNAJB12, PIAS1, CD101, IL22, MYL2, TNIP2, PHF14, CREG2, TSPAN5, SNX20, LRTOMT, NSUN4, PPP3CB, TBC1D25, STAR, PLA2G4F, PIGR, CORO2B, ODAD1, EFNB2, CCDC40, CSTPP1, SLC6A15, THRB, PDP2, ZNF805, KCNIP3, CRISPLD1, MIEF1, ASTN1, TEX13B, DLX2, SPA17, TXNDC17, LRP1, FAM161A, FOSL1, IGLON5, SPATA3, ARMC8, ZKSCAN1, HARBI1, SLC30A3, EPPK1, EFHC1, EFNA5, KPNA4, FAM221B, LRRC15, CXorf58, RAD54B, SP7, RNF157, TMEM214, IL6ST, RBBP5, ERFE, PPP2R1B, PDZD8, KDM2A, TAF9B, PPP3R1, AGBL1, ZNF331, KLRF1, CLCA2, TRIM49, SLC31A1, SLC25A36, CABCOCO1, JPH1, RETREG3, AR, TRIM56, GEM, FAHD2B, NCKAP5, DAAM2, ALG9, NETO1, SLC16A7, DNAJC18, AP4E1, POGK, MASP1, PGR, CCDC121, CHST3, ADARB2, MMP24, SUPT7L, NFE2L1, JARID2, SLC25A12, ISG20, CER1, MSL3, ERAP1, SPAG17, KALRN, GAS7, GLT8D1, NUBP1, LRRTM3, WBP1L, TGIF2-RAB5IF, TRDMT1, TP73, TRPA1, ZFP82, NT5E, GALNT2, PPP1R16B, SIGLEC12, KIAA1755, ZNF555, WIPF2, WASL, TMEM106A, WWC1, TBL1XR1, GRB2, CHGA, NAT16, KLHL42, NECAP1, EXD1, IRAK3, NOVA2, SPOCK1, KIF2A, TSHZ2, PTGDR2, SH3GLB1, IL16, SH3BGRL3, CD209, PLEKHM2, RASAL2, CHST11, KCNQ5, GNRHR, ALDH9A1, RC3H1, SZRD1, VGLL3, ARHGAP12, TVP23C-CDRT4, MR1, CAMK1D, SLITRK3, MLIP, SCN3B, FLVCR2, SELENOI, KRTAP5-11, CLEC4M, BLOC1S3, GNG13, CCND2, CALM1, FCMR, TRIOBP, PLEKHG2, SYNPO, CNTN5, KLK12, ATG2B, TMEM117, GSG1, MLANA, FUT9, ESYT1, CNOT9, GNG2, CA10, ZNF281, MEGF10, BRD4, ROR1, PSMB11, NAV1, ESRRG, NAB1, FBRSL1, ATP5MG, TMPRSS11B, REL, EXD2, GSG1L, SPN, UBE2R2, NIPA2, HECW2, SLC25A28, NSG2, EFCAB11, CDK5R2, PPAT, STK32C, FMO4, DUOX2, EIF4E, ITGA1, PRR27, TSPAN14, TMF1, TMEM168, SCN2B, ADIPOQ, SCN8A, HABP2, SMIM15, TNFSF13, RASSF4, TIGIT, NLGN1, MYO18A, HMGCLL1, SPRR2G, COL6A6, C16orf82, BAAT, FANCD2OS, FABP7, KMT2A, VWC2, VAPA, RBM38, GPRC5A, CDK6, MLF2, GFRA1, ADAM12, ACTBL2, ETV7, MS4A1, PRKN, DLG4, PCDHB9, CTSC, SLC35E1, ATF7, MRPS24, VPS53, HGSNAT, SRGAP1, MBD2, KRTAP5-2, FXR2, SMURF1, SMG7, GAS2L3, TRIM49C, PLAU, SOX4, ATP2A2, IGF2, STON2, SMYD5, CD47, GP2, SLC44A5, SCN7A, FAM174B, PLCXD2, ST8SIA1, CCL22, FAM217A, SASH1, VTI1A, TPP1, ASAP2, MEF2A, NKAIN1, PRKRA, PPM1K, DOCK3, TATDN1, PTPRN2, CFAP418, ARHGAP20, RPS29, OPA3, NEXMIF, FAM222B, CAMK2D, SYNE3, GNPDA1, LPCAT2, ZNF813, ALG12, KCNS1, ATP12A, RNF10, NOVA1, ERCC1, HECTD3, NUMBL, MILR1, LHFPL3, KCND1, CLDN2, FOXQ1, CD40LG, EGR1, GFOD1, CTNND1, GRAP2, MBNL3, MOG, DIPK2B, SLC6A11, PPP4R4, RPS6KA6, PXMP4, ACTC1, ADCY1, MORC2, SV2B, CHRNB2, BET1L, ERG28, TAOK3, JMJD6, MYSM1, ENTPD1, ST8SIA3, MECP2, ETV6, EPB41L4B, ZMIZ1, NDFIP1, TMEM71, GYPC, C2CD5, CD22, URM1, CEP97, GPR84, PLS1, PARG, CHRNB4, TBX5, PLEKHO2, SYT2, ZNF217, ARHGAP28, KAT6A, KCNQ4, LSAMP, PDZD7, CMTM7, UGDH, ST6GAL1, TSPOAP1, SDK2, NBPF11, CACNG3, ERC1, CIRBP, AKAP13, ZNF346, ZNF264, ZMYND11, OPRM1, LIMCH1, PSMB2, CALCR, ZNF213, MCPH1, MSL1, BEST3, DCX, TENT2, FIGNL2, LRRC7, HOMER1, SIK3, VAMP1, SLC27A4, CARF, INTS6, SMAD3, SLC35F2, S100B, SOWAHA, HEG1, NCAPH, PLXDC1, APOBEC4, GGT7, ZNF317, CASK, MOSPD1, RECK, BCL2L11, TMEM86A, BAG4, EOLA1, DCAF5, CREB5, ZNF397, SRGAP2, ZNF532, CNN2, NUMA1, DDR1, PDXDC1, NT5C2, GPX2, ARSI, ZNF18, CTRL, KBTBD2, TUBA1B, RAB5IF, TRIP11, FKBP11, RIBC1, PDE5A, ZNF142, RTBDN, SYT16, NOP9, LEPROTL1, CEP162, YY1, GCNT1, SLC4A8, ERI2, GLT1D1, DTNB, TOM1L2, VPS26B, KIF18B, ALDH16A1, BTBD9, RGL1, MARK1, CEP85, XIRP1, TOMM22, NCAN, SOX6, CACNG8, TBX4, TMPPE, TRIM21, KPNA3, RIC8A, IGSF11, KIF3C, ATOSB, CSRNP2, APH1A, ST8SIA2, KIAA0408, SMYD1, FAF2, SLAMF8, KRT74, SRPX, ARHGEF39, PURG, RAB33B, NFATC3, A1CF, CPED1, PEG10, RBM27, CRACD, MTG2, CD74, HELZ, MTF1, RTN3, IFNA2, ENC1, CDRT4, THEM4, TNRC6A, TAC3, CRISPLD2, SV2C, COL25A1, CCNT2, NMNAT2, OLA1, RANGRF, B3GALT2, SLC24A1, SP100, FN3K, OSBP, FUNDC2, JAGN1, FNDC10

Column: 12935_2024_3482_MOESM7_ESM.xlsx-targetgenes-Unnamed_2
Genes (476): FAM221B, MR1, GAS2L3, ERI2, CACNG8, AGBL1, BET1L, SLC25A28, NIPA2, PGR, KCNB1, ATP12A, IRAK3, ZNF331, ST8SIA3, MSL1, KIF2A, SPRR2G, DCAF5, CLCA2, SLC27A4, SYT2, PDE5A, BRD4, SOX6, COL6A6, CPED1, SLAMF8, B3GALT2, TPP1, HELZ, SLC24A1, FZD4, SYT16, TRIP11, SRPX, JAGN1, THRB, ACTBL2, PPP3R1, JPH1, ATP2A2, EPPK1, CCDC40, MTMR14, NFATC3, VPS53, SLITRK3, MBNL3, NT5E, CRISPLD1, LRP1, OPRM1, SMYD5, PARG, GRAP2, VGLL3, SLC6A15, CD47, MS4A1, CD74, IFNA2, AR, SPOCK1, LRRC15, ARHGAP28, TRDMT1, SLC6A11, TP73, DAAM2, CALCR, FLVCR2, ZNF281, CD209, KLK12, OSBP, VPS26B, GEM, ERC1, OLA1, PLEKHG2, ARHGDIB, RTBDN, ARHGEF39, ZMIZ1, KCNS1, A1CF, CEP97, FAM120C, BAG4, PRKRA, NOVA2, WWC1, TOMM22, S100B, SV2C, DLG4, GPRC5A, TSPAN5, RAB33B, ESRRG, SRGAP1, ZNF17, CCDC152, CLDN2, CLSTN2, CNTN5, ZNF805, FN3K, ASAP2, MLF2, CIRBP, WIPF2, NECAP1, HARBI1, TNRC18, ETV7, MMP24, SCN7A, TBX4, EFNB2, FXR2, PEG10, SCN8A, NAT16, ALG9, ALG12, NME9, PLXDC1, ZNF346, APH1A, ZNF317, CFAP418, RASAL2, RANGRF, KBTBD2, SRGAP2, CD22, SLC35F2, CRX, KRTAP5-2, SV2B, DUOX2, SMG7, DLX2, CREG2, FAM174B, SMIM15, LHFPL3, OLR1, LPCAT2, FABP7, HECTD3, ALDH16A1, DCX, ZKSCAN1, SIK3, BTBD9, CSRNP2, GPR84, TEX13B, MLIP, TSHZ2, LCT, SUPT7L, SPAG17, GAS7, RPS6KA6, CER1, TBX5, LIMCH1, REL, NOVA1, CSTPP1, MOSPD1, CHST3, ESYT1, MYL2, SLC35E1, GGT7, CA10, HEG1, TXNDC17, SLC25A12, GNRHR, PXMP4, KIF3C, OR2H1, NFE2L1, EXD1, PPP1R16B, HGSNAT, MORC2, GLT8D1, MOG, TRIM49, NAV1, C1orf50, HABP2, SZRD1, ST6GAL1, YY1, SCN2B, PSMB11, FHIP1A, ITGA1, CALM1, TNFSF13, POGK, TAC3, RAD54B, CACNG3, TATDN1, PAX7, SLC25A36, KIAA1755, RNF10, MRPS24, KPNA4, CDK6, ZNF813, RNF157, PIGR, TSPAN14, TCF12, EFHC1, SYNPO, ATG2B, CMTM7, GNG13, EIF4E, PPM1K, CHRNB4, KAT6A, NBPF11, CHGA, ETV6, PPP2R1B, BMP7, NSG2, MILR1, AP4E1, TAOK3, THEM4, PLEKHO2, CCNT2, CCND2, KRTAP5-11, GLT1D1, ODAD1, VAMP1, DLST, RBBP5, TVP23C-CDRT4, KCND1, TUBA1B, CLEC4M, MIEF1, ARHGAP20, SPN, PPAT, NSUN4, SASH1, SIGLEC12, DNAJB12, GPX2, KMT2A, ERCC1, ZNF142, ADARB2, CDK5R2, PLS1, VAPA, MYSM1, RIPK4, TMEM106A, VWC2, CAMK2D, MECP2, NUMA1, SLC30A3, ISG20, CHST11, BAAT, IL22, ZMYND11, SLC44A5, KCNQ4, EGR1, FAM217A, CTNND1, SLC16A7, EXD2, TMPRSS11B, PLCXD2, MCPH1, SOWAHA, PLEKHM2, LSAMP, ZNF555, LRTOMT, C2CD5, TMEM117, ROR1, KRT74, MARK1, CORO2B, PDP2, CD40LG, XIRP1, NUMBL, KPNA3, DTNA, CTRL, TMEM71, CNN2, KDM2A, PRDX6, CARF, IGSF11, FOXQ1, HOMER1, ENTPD1, BCL2L11, PDZD8, PHF14, TMEM86A, SOX4, RBM38, HNRNPU, ZNF18, TOM1L2, FUNDC2, TNIP2, TBX6, CASK, SLC31A1, PTGDR2, TSN, IL6ST, RC3H1, ST8SIA2, ATOSB, SMYD1, UGDH, ARHGAP12, ZNF264, TMEM168, STAR, ALDH9A1, SH3BGRL3, NT5C2, NKAIN1, VTI1A, BLOC1S3, CEP85, ZFP82, GSG1L, RIC8A, PSMB2, EFNA5, ABCC5, DNAJC18, LRRC7, CDRT4, UBE2R2, TRIM56, NLGN1, TAF9B, MTF1, KLRF1, FBRSL1, MASP1, RTN3, PDZD7, HMGCLL1, LRRC8A, FAM222B, IL16, PHTF2, AKAP13, KLHL42, ASTN1, DTNB, TMF1, ZNF213, CD101, DDTL, TRPA1, LRRTM3, OPA3, CRACD, ARSI, ZNF532, GNPDA1, GSG1, RDH10, APOBEC4, TMEM214, JARID2, GYPC, CRISPLD2, INTS6, KIAA1958, TBC1D25, TRIM49C, PLA2G4F, MYO18A, NCKAP5, PLAU, RBM27, KIAA0408, EPB41L4B, GP2, PIAS1, CAMK1D, URM1, WBP1L, PTPRN2, TRIOBP, MTG2, MEF2A, WASL, SH3GLB1, IGF2, DOCK3, FUT9, NR6A1, GFOD1, NOP9, SLC35A3, FMO4, ADIPOQ, RIBC1, STON2, TMPPE, GALNT2, CHRNB2, TBL1XR1, MBD2, RASSF4, GRB2, NAB1, ENC1, NDFIP1, TNRC6A, KCNIP3, TRIM21, ZNF217, FOSL1, FAM161A, CCL22, CCDC121, FAF2, SMURF1, SPA17, NCAPH, NCAN, CREB5, GNG2, KCNQ5, TIGIT, MLANA, SDK2, HECW2, RGL1, KIF18B, GFRA1, GCNT1, SMAD3, SP7, NMNAT2, CXorf58, SCN3B, IGLON5, LRRTM2
